Paper: PMC7193454
Source: Rummagene, which extracts columns of genes from supplementary tables. Genes are given as human symbols even where the study used another organism, and not in the table's order.

Column: main.nxml--Main_substrate_s
Genes (8): SLC38A2, SLC38A5, SLC38A3, SLC6A19, SLC38A1, LAT2, SLC38A7, SLC1A5
